Paper: PMC3322120
Source: Rummagene, which extracts columns of genes from supplementary tables. Genes are given as human symbols even where the study used another organism, and not in the table's order.

Column: pone.0033619.pdf-0-Unnamed_0
Genes (12): C1RL DDX1 EVPL GC GDF10 GDF2 IL2RA ILDR1 MED24 PIK3CA TELO2 TYMS

Column: pone.0033619.pdf-1-Gene
Genes (5): C1RL PRDX3 RPS19 TELO2 TYMS
